Gene lists read by software from the paper's tables and supplementary files (Rummagene). Names were converted to human gene symbols, whatever the organism studied; row order is not kept.

Genes (41): TRIM21, LAIR1, PRELP, CXCL9, CXCL17, TNFRSF14, HSD11B1, FCRL2, ITGA11, TNFRSF13B, EDAR, SCG3, TNFSF13, COL9A1, LIFR, LILRB4, TLR3, PLAUR, MMP10, NFASC, CD276, CSF1, CCL7, IL6, ENPP5, CD200, SLAMF7, LGALS9, SLAMF1, SIGLEC10, PGF, LRRN1, MZB1, CLEC4A, LAMP3, TNFRSF4, CCL3, TNF, HGF, PRSS8, AGER
Column: PRCA-19-e70007.nxml-TABLE_2-Assay

Genes (325): IL15, CD83, CLEC4D, IL10RB, FOXO1, CXCL9, CXCL17, DNAJA2, ESM1, KLRB1, CD276, IL10RA, NCLN, CD22, IL3RA, ANGPTL4, GOPC, TNF, ITGB6, CD84, MEPE, LGMN, CCL3, MAPK9, ANGPTL2, IFNLR1, LAMA4, KLRD1, CLEC4A, IL7, SH2D1A, IL17RB, EDAR, CD200, TRIM5, CCL28, OMD, FKBP1B, BACH1, SIRPB1, AGER, CCL23, PKLR, SCGN, CRELD2, ATP5IF1, CLIP2, CD40, IL32, CTSC, FIS1, IL12B, JCHAIN, CCL7, IRAK1, RAB37, ROBO1, FABP1, MILR1, PROK1, TNFRSF13C, METAP1D, JUN, CRLF1, PSIP1, IL17D, CD58, HGF, CXCL3, CCL24, AXIN1, IL18, PDGFB, CD48, CD244, CHRDL1, CNTNAP2, COL9A1, TIMP3, IL2, CD6, NUDC, CLSTN2, NME3, SKAP2, CDSN, PNLIPRP2, EGLN1, TNFRSF14, ITGA11, ENAH, FGF19, NELL2, CXCL6, SHMT1, HSPA1A, FST, NCF2, CD160, PRELP, SLAMF7, AMBN, ALDH3A1, SMOC2, ITGA6, CCL26, CTRC, IRAK4, ENPP7, IDS, CXCL8, EGF, CCL25, CXCL1, RAB6A, TFF2, LHPP, CXADR, ADAM23, PRSS8, CCL11, ENPP5, TNFSF12, CLEC4C, PTPRM, HEXIM1, PCDH1, PRDX5, LAP3, CEACAM21, TNFSF10, GAL, NCK2, FCRL3, FCAR, FSTL3, EPHA1, IKBKG, SCRN1, SCGB3A2, LAT, FASLG, HLA-DRA, CLEC7A, PGF, TRAF2, OSM, ARHGEF12, FCRL2, BANK1, CXCL12, PDLIM7, MERTK, LSP1, SAMD9L, CCL13, DNER, IL18R1, IFNG, NPPC, MLN, B4GALT1, TNFRSF4, SPON1, CD4, MYO9B, CST7, HCLS1, AGRP, LILRB4, LGALS9, IL20RA, PIK3AP1, ANGPT1, DFFA, AMN, FGF5, IL22RA1, LAMP3, IL17C, PSMG3, MATN2, CDON, EPCAM, SLC39A5, IFNGR1, AOC1, DNPH1, EIF4G1, REG4, PLXNA4, CRIM1, MMP1, GALNT3, CD79B, PSPN, KYNU, PADI2, MANF, RABGAP1L, NCR1, BSG, PRKAB1, OSCAR, IL4R, GZMA, ICA1, DAG1, CXCL10, HPCAL1, LGALS4, PAPPA, IL1RN, NFASC, BCR, PTX3, CASP2, MAP2K6, TNFRSF11B, ISM1, LRRN1, NBN, LY75, CRKL, CD200R1, IL16, CCL17, DPP10, TNFAIP8, PLAUR, SELPLG, IL6, SULT2A1, SERPINB8, MVK, SPINT2, TPP1, CD70, SRPK2, SCGB1A1, TNFRSF11A, TNFSF13, WNT9A, CCL21, LTA, CSF3, MGMT, TGFA, CLEC4G, STX8, GMPR, FCRL6, ANXA11, NUB1, GLOD4, MMP10, TLR3, LY6D, SIGLEC1, ITM2A, NFATC1, MPIG6B, HSD11B1, VEGFD, LIFR, IL36R, MEGF10, IL12RB1, F2R, CCL20, DBNL, CCN2, NTF3, CSF1, SMPDL3A, FABP9, TREM2, AGRN, ICAM4, SPINK4, IL1B, TRIM21, IL17A, BTN3A2, COLEC12, ADA, SIGLEC10, IL10, PON3, NT5C3A, LTBR, PTH1R, VEGFA, CCL4, TNFRSF13B, IL1R2, LY9, MZB1, C1QA, ERBB3, TPSAB1, CCL22, WFIKKN2, CRHBP, BTN2A1, ADGRE2, TGFB1, TANK, EPO, DECR1, CD40LG, FLT3LG, KRT19, CKAP4, TPT1, CTSO, SPRY2, PTPN6, PPP1R9B, SLAMF1, TNFSF11, PLA2G4A, LAIR1, IL5RA, SCG3
Column: PRCA-19-e70007-s001.xlsx-Table_2-Assay; PRCA-19-e70007-s001.xlsx-Table_S1-Assay

Paper: PMC12278044
